Source: Rummagene, which extracts columns of genes from supplementary tables. Genes are given as human symbols even where the study used another organism, and not in the table's order.

Genes (17): ADCY5, ANO3, ATP1A3, GCH1, GNAL, GNAO1, HPCA, KMT2B, PANK2, PRKRA, SGCE, TAF1, TH, THAP1, TOR1A, TUBB4A, VPS16
Column: ENE-33-e70490.nxml-TABLE_2-Gene

Paper: PMC12809714
